Source: Rummagene, which extracts columns of genes from supplementary tables. Genes are given as human symbols even where the study used another organism, and not in the table's order.

Genes (21): A2M, IFNA13, CD70, IL31, COLEC12, RORA, APOBEC3G, NRAS, RAET1G, EPGN, CRIPTO, LEFTY2, TIE1, RAET1L, IL2RB, CCL15, DEFB115, CCL26, GDF6, CCR9, CBLB
Column: ao4c03050_si_001.pdf-1-Unnamed_0

Genes (41): BMP10, AHNAK, RABEP1, NR1H4, TAFA1, SAA2, FABP12, RBP2, LHCGR, BMP3, PDYN, LYZ, LEAP2, KLRC3, IL22, PTH1R, ACVRL1, FLT4, ANGPTL7, NEO1, MC4R, HTR1A, IFNL2, GNRHR, CHUK, TNC, PTGFR, IL15, ESR2, IL17RE, CD28, S100A3, DDX17, MC2R, S100B, PPP3R1, FYN, NOX3, TRIM22, GDF3, IL26
Column: ao4c03050_si_001.pdf-2-SERPINA3

Genes (40): CNTFR, CDC42, ZC3HAV1, CD40LG, TNFAIP3, FGF17, TGFBR3, INS-IGF2, CGB2, FGF14, PGLYRP2, TMSB15B, GNLY, MARCO, PTPRC, SEMA3G, FSHR, IFNG, HSPA2, NDP, EDN1, OSTN, PROC, IL18R1, FAM3C, SPAG11B, RASGRP1, KLRC4, IFNL3, SH2D1A, IL7R, GH2, NR2C1, FABP7, MASP1, TSLP, CMA1, ADRB1, NUDT6, OBP2A
Column: ao4c03050_si_001.pdf-3-HLA-A

Genes (39): CTLA4, ITK, TNFRSF4, MDK, DEFB113, GHSR, CCL16, NFAT5, ECPAS, DEFB124, CGB8, TGFB3, DEFB119, IL3, PPP3CC, SFTPA1, APOD, CXCR6, CALCA, RFXAP, REG1A, APLNR, S100A14, S100G, NR3C2, KIR2DL3, DEFB116, PIK3CG, TNFSF8, S100A2, SSTR2, IFNL1, FGFR2, BMP8A, PTGDR, TAFA4, FGF5, RNASE7, MMP12
Column: ao4c03050_si_001.pdf-4-LTBP3

Genes (41): LECT2, CIITA, KL, DEFB118, DEFB126, CALCR, SEMA5B, KIR2DL5A, MLNR, VIP, OPRM1, FGF20, PRKCQ, CBLC, KLRK1, BDNF, IL23R, TNFRSF11B, ERAP2, ADRB2, PIK3R1, ULBP1, IL17RC, EIF2AK2, NOS1, NR1D2, ADM2, COLEC10, GHRHR, LTA, FABP5, CCL20, MAP2K1, RSAD2, NFKBIZ, HRG, EPPIN, TAFA3, CD3G, NPY, ECD
Column: ao4c03050_si_001.pdf-5-CCL21

Genes (43): NR1D1, ROBO1, TFRC, SHC3, CLEC4M, FABP9, GLP2R, CHP2, GNRH1, KIR2DS3, S100A1, KIR2DL1, BMP1, ERAP1, INSL3, PGC, FLT3, ELN, TFR2, ESR1, KIR3DL1, TNFSF13B, PYY, LTBP4, POMC, S100A5, NR5A2, GAST, FGF9, NPPC, SEMA4G, TAP2, FCGR2B, GH1, IL11RA, ESRRG, GPR17, CLCF1, NFKBIA, IL12B, PTH2R, NCK1, PLXNB1
Column: ao4c03050_si_001.pdf-6-HSPA5

Genes (43): MLN, IL36R, IL9, NRG4, CD1B, NPPA, S1PR1, NR2F1, PAK5, BPHL, FAS, PTN, HTR3D, RLN1, IFNB1, HLA-DQA1, PPARG, GALR3, DEFB131A, IL33R, TRIM5, SCT, GALP, NRTN, S100A16, GUCA2A, IFI30, FGF6, F2R, SOCS1, GBP2, MALT1, NRG2, PSMD6, NR0B2, LHB, CYSLTR2, SSTR1, PTHLH, LANCL1, C3, SEMA6D, RXFP3
Column: ao4c03050_si_001.pdf-7-RAC3

Genes (43): CER1, THPO, BMPR1A, IREB2, CSF2, INHBE, BACH2, LCN15, SAA1, IGF1, B2M, PSMC6, TXK, DEFB105B, AMHR2, CTSE, MASP2, NFATC4, EDN3, FLT1, IL2, PRDX1, NR1I3, IL24, NGF, STC1, ACVR2B, TMSB4Y, SLURP1, ISG15, KLRD1, DKK1, AP3B1, PTGER2, HLA-DMA, IDO1, BTC, EED, FAM3D, TPM2, LTBP2, SEMA3A, PTGS2
Column: ao4c03050_si_001.pdf-8-NENF

Genes (43): CD8A, CRHR2, PGLYRP3, NCR3, PSMD5, PMP2, ITGAV, EREG, GCG, SOCS3, DEFB121, MCHR1, UTS2B, PRKCG, TNFRSF10B, CXCL17, TNF, IL25, PGF, IL20RB, GDF2, NCOR2, S100A10, APOH, LACRT, GDF10, QRFP, TLR2, STC2, SLC10A2, FGF19, DMBT1, NR1H3, UBR1, MUC4, NPFF, LCN12, DLL4, CD8B, UMODL1, SEMA6A, FGF10, HLA-DMB
Column: ao4c03050_si_001.pdf-9-HAMP

Genes (43): NOS2, CCL4, WFDC2, ABCC4, SEMA3D, CYBB, NCR2, PGRMC2, LEP, PDGFD, IRF9, ALB, CRP, F2RL1, DUOX1, SPAG11A, RARG, RASGRP3, HJV, IL11, BLNK, NAMPT, CD209, CDH1, ACVR1C, TINAGL1, RXFP2, ADIPOQ, PDGFB, GDF5, LCN9, GIPR, HSP90AA1, MSR1, HMGB1, CYSLTR1, RHOA, TG, PIK3CA, IL13RA1, HMOX1, NTS, VAV3
Column: ao4c03050_si_001.pdf-10-PRKCA

Genes (41): PAEP, S100Z, TAC1, CMTM4, FASLG, TNFSF13, CLEC11A, DCD, MAPK8, OBP2B, LIF, XCL1, IFNA21, IL27, PLTP, AKT3, MTNR1B, GREM1, RLN3, LBP, UTS2, PROCR, CSF3, PTH, ANGPT4, GDF11, TK2, SKIC2, ANOS1, ESRRB, STAT1, ANGPTL5, AGRP, IFNA8, IL1RAP, APOBEC3C, HLA-DRB4, IFNE, PRLHR, AEN, CCL23
Column: ao4c03050_si_001.pdf-11-AMBN

Genes (43): AGTR2, MET, BMP7, CCL18, RLN2, LMBR1, TNFRSF11A, IL19, KIR2DS1, TCF7L2, SDC4, KIR2DL2, LGR6, FGA, DEFA6, IL17C, GHR, MICB, EPO, IL22RA2, FGFR4, HGF, CCK, TNFRSF13B, PI3, CHGA, IL5RA, FABP3, IFIH1, PLXNB3, S100A6, CXCL2, JAG2, GLP1R, DEFB123, CRLF3, RBP5, LGR4, DEFA5, NPR1, AGER, SFTPD, NRP2
Column: ao4c03050_si_001.pdf-12-TUBB3

Genes (41): PML, CXCL6, LILRB3, GHRH, CD247, ZC3HAV1L, GCGR, RFX5, SHC2, HTR3C, CLDN4, OASL, CCL13, CANX, FGF12, HNF4A, FGF1, CCL22, RXRB, MAP3K8, IL33, CCL8, KIR3DL3, EDN2, IL12RB2, TANK, FGFRL1, MSTN, FABP4, IL15RA, TNFRSF19, APOM, RABEP2, PPP3R2, CD244, CCR10, KIR2DS5, INSR, CD1E, GPER1, CTF1
Column: ao4c03050_si_001.pdf-13-AVPR2

Genes (43): HLA-DQB1, RBP4, SST, EDNRB, PLSCR1, ORM2, PLXNC1, TNFRSF12A, ACTA1, CYLD, MAPT, IL1R1, CXCL1, HSP90AB1, ANGPTL6, APOBEC3A, ELAVL1, VEGFB, MX1, IFNA2, ARG2, TNFSF4, SDC1, SEMG1, SHC4, TGFBR2, SCTR, CD86, HLA-DOB, APLN, SEMA5A, NPPB, PTGER4, HLA-DQA2, HTN3, PIK3R3, RETN, FGF8, ANGPTL1, CMKLR1, OSMR, PSMD10, CX3CL1
Column: ao4c03050_si_001.pdf-14-SEMA4F

Genes (42): ZAP70, TNFSF9, CNTF, IL17F, PPP3CB, SDC2, IL17RD, CSF2RA, IL31RA, TLR7, KLRC1, INSL5, PENK, NFYB, CCN2, KRAS, FGF3, CCR6, CREB1, IL9R, CHIT1, TLR8, ARTN, RARB, OAS1, PCSK1, IFNA10, BIRC5, CCL17, PSMD7, RAET1E, INHBA, MICA, LIFR, PROK1, PIK3CB, NOX1, SOS1, SLPI, IL13, IL1B, ANGPTL4
Column: ao4c03050_si_001.pdf-15-GNRH2

Genes (43): CXCL12, RIGI, CSH1, PLXNA4, TGFBR1, VEGFA, FPR2, FGFR3, PSMD1, NR4A2, GAL, CRIM1, ICOS, IL10RA, SH2D1B, GRP, LRSAM1, INSL6, TNFSF11, PRLR, GREM2, CX3CR1, ACVR1B, CXCL10, PTPN11, GDF7, HSPA4, PSMD14, IFNA5, TNFRSF10D, PSMC5, NEDD4, DES, C8G, CMTM7, CD3E, IL3RA, ULBP3, NOD1, HLA-DPA1, PRLH, KLKB1, MTNR1A
Column: ao4c03050_si_001.pdf-16-BMP4

Genes (43): CRLF2, LEFTY1, IFNAR1, JAK2, HNF4G, IL17B, TNFRSF13C, CAT, DUOX2, GDF9, DHX58, FOS, CCL7, REG3G, NOX5, TLR1, OGN, CSHL1, IL7, CDK4, CACYBP, GPHA2, FGF18, DEFB130A, HTR3E, THRA, IL17D, NR3C1, AVPR1A, RORC, CRHR1, FGF11, CGA, AVP, PAK3, SERPIND1, PAK2, SOS2, NR1I2, SDC3, CCL5, LTB4R2, TBK1
Column: ao4c03050_si_001.pdf-17-TLR4

Genes (43): HLA-DRA, CCL19, AVPR1B, LGR5, ADA2, ANGPTL2, FGF2, TMSB4X, ROBO3, LCNL1, MAPK14, TMPRSS6, TXLNA, PI15, IL17RB, CXCR4, CRLF1, C3AR1, IL34, CD74, CD40, DAXX, HTR3A, SLIT2, UCN3, HBEGF, SH3BP2, NMB, KIR2DL4, TNFRSF8, VDR, IL2RA, NR2E3, ACO1, ITGAL, CD1D, TLR3, R3HDML, CCR5, LIMS1, HLA-F, CCL28, PSMD3
Column: ao4c03050_si_001.pdf-18-CD1C

Genes (43): SLC11A1, NR5A1, CHGB, XCR1, ANXA6, BMP8B, FGF21, ROBO2, PIK3R2, SEMA7A, BECN1, ADM, ADIPOR1, DEFB125, JAK1, SEMA3B, IL18, S100A7, PDGFC, PSMC2, TNFSF15, PTX3, LCN1, TNFRSF17, PLAUR, FGF7, MX2, NFATC2, IAPP, SEMA6C, FABP6, CTSS, TAP1, PGLYRP4, FAM3B, PMCH, WFIKKN1, ESRRA, PSPN, ESM1, IL38, NTF3, GHRL
Column: ao4c03050_si_001.pdf-19-BTK

Genes (42): PDIA2, TRAF3, CCL25, FGF13, DEFB128, BST2, AGT, SFTPA2, IL6, PTH2, CRABP1, OPRK1, TRH, OXT, CGB1, STAB2, GSK3B, VIPR1, UCN2, DEFB132, BMPR2, CSF2RB, SPINK5, HRAS, NFYA, IL1RN, GPHB5, PLXNA3, HDAC1, LMBR1L, FPR1, CMTM6, GKN1, FGF16, SEMA3E, SEMA3F, SYTL1, CXCL16, EDNRA, TAFA2, NOD2, PRTN3
Column: ao4c03050_si_001.pdf-20-KNG1

Genes (43): CCL3L3, PAK1, FGFR1, PTGDS, PRF1, CD3D, BRAF, DEFB1, TACR1, IGF1R, TMSB15A, CSF1R, SBDS, CXCL11, DEFB127, CXCL13, HLA-B, AREG, PCSK2, PLAU, LEPR, SLC29A3, PLCG1, IL12A, SP1, PPIA, CR2, NR4A1, TRHR, TNFRSF21, IFNGR2, PDK1, CSPG5, LCN10, IFNW1, PDGFRB, PF4V1, SOD1, LCN8, GALR2, RNASE2, TSHR, HLA-DRB5
Column: ao4c03050_si_001.pdf-21-EGFR

Genes (43): PNOC, IFNGR1, BMP6, KIR2DS4, PLXNA1, CCL2, PPP3CA, TEC, GIP, PDIA3, LALBA, TNFRSF18, IFNA4, INHBB, CCL11, APOBEC3H, PLXND1, IRF1, PIK3CD, IRF5, FABP2, CMTM1, CCRL2, CD4, PDGFRL, S1PR2, IL1R2, IFNK, DCK, STING1, IL22RA1, CCN1, IKBKB, SCG2, DEFB129, PTGER1, PTK2B, KITLG, GZMB, CARD11, TGFB2, LGMN, NR6A1
Column: ao4c03050_si_001.pdf-22-CASP3

Genes (43): VGF, IL4, INPP5D, SEMA4A, RXRG, ACKR3, NDRG1, ENG, NFKBIE, SSTR5, OPRD1, FCER1G, IFNA17, NR0B1, CCL24, TMSB10, STAT3, FGF23, GFAP, NOX4, NRP1, CCL27, SLC22A17, GRB2, MBL2, IL18RAP, AR, CALR, CXCL9, AGTR1, SEMA6B, DEFB114, FCGRT, IL5, ANGPTL3, CCR1, OSGIN1, PSMD13, AKT1, PDCD1, HLA-G, S100A8, PROK2
Column: ao4c03050_si_001.pdf-23-PSME1

Genes (43): CXCL14, CELA1, NGFR, WNT5A, CXCL5, SEMA4C, IFNLR1, CMTM3, CCR7, IFNAR2, PSME2, ADIPOR2, PAK6, CALCB, VCAM1, PRDX2, TNFSF10, CD22, NR2C2, PPARD, CD81, IL20RA, IL21R, OLR1, AMELX, PPY, IL16, CSRP1, PGR, SYK, CD1A, TEK, CCL1, PLAAT4, AQP9, SCGB3A1, AMH, CD48, MUC5AC, RETNLB, NCR1, DEFB108B, EPOR
Column: ao4c03050_si_001.pdf-24-IL20

Genes (43): CST4, MR1, SEMA3C, KCNH2, HSPA6, NRG3, IL12RB1, PLA2G2A, TPT1, NFATC1, GDF15, FGF22, NFATC3, C5AR2, UNC93B1, TRPC4AP, CETP, PSMB8, FSHB, IL17RA, LCP2, FGF4, LPA, MAP3K14, S100A7A, MPO, LTB, LTF, SEMG2, ACVR2A, RBP1, NPR3, IL23A, PLCG2, BRD8, PTGER3, INHA, OXTR, HLA-C, NRG1, PF4, MYDGF, CCR4
Column: ao4c03050_si_001.pdf-25-CORT

Genes (40): TNFSF18, PDGFRA, CCR8, AZU1, PAK4, IL10, LCN6, IFITM1, HDGFL3, DEFB136, HTR3B, IFNA7, NMBR, ITGB2, PSMC1, THBS1, LCN2, VAV1, BCL10, HFE, CD19, HSPA1L, DEFA4, CD320, THRB, PSMC3, NCK2, TCHHL1, ARRB1, BMP15, ISG20, OSM, PSMD4, NR4A3, INSL4, IL2RG, IL27RA, VAV2, DEFB104B, BMPR1B
Column: ao4c03050_si_001.pdf-26-CTSB

Genes (43): C5AR1, CCL4L2, PSMD2, GMFB, INS, LCK, CD79A, IL21, S100A11, MC3R, RXFP1, PDGFA, MMP9, HDGF, TNFRSF10A, FIGNL2, IL6ST, CMTM2, PSMD11, GPR32, PRL, SECTM1, VIPR2, GRK2, NR2F2, IFNA1, LTBP1, TNFRSF1B, IFNA6, SORT1, HLA-DOA, FCN2, NTF4, TAPBPL, MC1R, S100A13, CRH, PTK2, LRP1, C5, NR1H2, HCST, PPBP
Column: ao4c03050_si_001.pdf-27-CTSG

Genes (41): CXCL8, FURIN, CD14, RXRA, KIR3DL2, NR2F6, TSHB, INHBC, LYN, ICAM2, SRC, HTN1, IL32, CD72, NFKBIB, NFYC, RNASEL, S100A12, CMTM8, DEFB134, CALCRL, CCL3L1, UCN, NR2E1, CSF3R, GNAI1, HLA-DPB1, CCR3, TNFRSF25, IRF7, PPARA, BMP5, IL13RA2, EGF, FGR, FCGR3B, NLRX1, JUND, PLXNA2, PSME3, OPRL1
Column: ao4c03050_si_001.pdf-28-PIK3R5

Genes (43): CXCL3, GRAP2, RELA, CMTM5, NODAL, RBP7, LTBR, VIM, ADAR, RAF1, GPI, PGLYRP1, CBL, VEGFC, IL17A, HSPA1B, ANGPT1, MAVS, TYROBP, RNASE3, TNFSF14, IFNA16, CRABP2, TOR2A, CCL3, NFKB1, LAT, GMFG, S100P, DEFB103B, AKT2, FLT3LG, PTPN6, TNFRSF14, HCK, OGFR, SLIT1, JAG1, CSK, IRF3, EBI3, ULBP2, IL10RB
Column: ao4c03050_si_001.pdf-29-CSF1

Genes (42): KDR, MAP2K2, GRN, UBXN1, MPL, CAMP, GDNF, ICAM1, HLA-E, ARAF, ZYX, TNFRSF1A, TNFRSF10C, SPP1, APOBEC3F, MIA, TKFC, ISG20L2, CTSL, TYK2, IFNA14, RAC2, CKLF, XCL2, MAPK1, ELANE, CD79B, MCHR2, TGFA, PLXNB2, SEMA4B, PSMC4, SEMA4D, CXCR3, ACTG1, MAPK3, IL4R, BMP2, IGF2R, BID, TAPBP, TNFRSF9
Column: ao4c03050_si_001.pdf-30-RARA

Genes (33): DEFB112, ADRM1, TYMP, RELB, IL6R, BCL3, IKBKG, BPI, SHC1, PSMD8, CXCR5, RFXANK, DEFB106B, PPP4C, PRKCB, SLC40A1, TAFA5, LTB4R, PTAFR, RAC1, JUN, MIF, ILK, IL1A, DEFB107B, RORB, ORM1, HSPA8, IKBKE, TRIM27, TGFB1, S100A9, AZGP1
Column: ao4c03050_si_001.pdf-31-DEFB110

Paper: PMC11447713
